Paper: PMC12411641
Gene lists read by software from the paper's tables and supplementary files (Rummagene). Names were converted to human gene symbols, whatever the organism studied; row order is not kept.

Column: 41392_2025_2376_MOESM1_ESM.docx-3-TRPV6
Genes (16): BMP2, BMP4, BMP6, CXCL12, CXCR4, ITGB1, MMP13, MMP2, MMP3, MMP8, MMP9, PTK2, RELA, TIMP2, TRPV6, TWIST1
